Paper: PMC10695967
Source: Rummagene, which extracts columns of genes from supplementary tables. Genes are given as human symbols even where the study used another organism, and not in the table's order.

Column: 41598_2023_48623_MOESM10_ESM.xlsx-Stable3-Supplementary_Table4_DEGs_for_GO_and_KEGG_enrichment_analyses
Caption: Supplementary Table 4
Genes (393): SPAG7 CWC15 SLC25A5 AHSA1 PITPNM1 KLF2 RPL6 MRPL1 APEX1 RSL24D1 IWS1 RARRES2 RSL1D1 PITPNA COL6A2 HNRNPDL CTSK ACVRL1 PSME3 NPM1 ZFP36L2 LITAF CHI3L1 ANG ALOX5AP MTX2 MCM2 RPL29 MMP1 RPS25 CLDN23 HNRNPA1 RPL9 AP2A1 BCL2A1 RPS27A FPR1 RETNLB TSTD1 LOXL2 NKD1 DUOXA2 GTF3C6 ACIN1 VAV2 MRPL16 IL1RN EDF1 SNRPA1 SEZ6L2 WDR5 HTATSF1 TRA2A ARRB2 C9orf78 ACP5 NOXA1 PIM2 WDR1 PCBP1 ZNF692 NFKBIZ ITGB2 ERP29 CD4 EFNA4 RPL39 PCOLCE CCL11 ESF1 MMP10 BTBD6 GPR183 NQO1 THYN1 EIF3H EMP3 ANP32A GOLT1A HOXB5 EAPP ALDOA MFSD12 MLPH SURF2 SRSF5 STMN1 IGF2BP2 HMGB2 PHGDH EFNA3 ZDHHC7 NOS2 CCDC28A MRPL4 S100A8 ICA1 MMP3 TNFRSF1B MPHOSPH10 RPL35A IGFBP7 FTH1 HNRNPH3 GNB1 NOTUM DYNLL1 PDPN RPL24 PGAM1 ID2 RPL38 RPL7 CLEC11A HOXB6 CDK10 VEGFA NDUFS4 UBXN1 SUPT16H UBE2R2 EMC7 PGK1 MYD88 CSNK1G2 PBDC1 FCER1G RPL31 PDIA3 CFDP1 CD14 HLA-A PSMD4 CD53 SPI1 WNT5A PA2G4 NAP1L4 IL7R MPEG1 FBXO34 SNRPE S100A9 COX7C LGALS1 CFL1 RPS19 BANF1 RPL18 ANP32B CA12 HSPA9 MMP12 PRKCSH RPS11 COX4I1 CCL13 ENG ARHGAP4 SMIM15 CPA3 TPSAB1 ZNF146 TUBA1C B2M PSMA7 IL1B VAMP3 SLCO2B1 CEBPG PFDN1 MMP9 MRPL51 KRCC1 CNPY3 TNFAIP3 FPR3 ARPC2 PLVAP HOXB7 RPS6 SETD3 ADAMDEC1 PLEKHB2 CLC ACTB ENSA ABHD17C HMOX1 ATP6V0D1 SLIRP NAMPT ZCCHC3 RHOG CYBB MRC1 LPCAT4 CXCL2 ZNF32 SRPX2 MXRA5 RPL22L1 OAZ1 COX6C ARL4A CXCL1 COL6A1 HES1 ZG16 NSA2 TRIAP1 HCK ZMAT2 FAM162A WWP1 TRMT112 CIRBP RPS8 SNW1 SOD2 PLIN3 TPD52L2 BRD2 ATF4 DAXX CXCL8 COL7A1 LRRC59 FCGR2A SOCS3 NCF2 AP1B1 KREMEN1 PFDN2 RPL22 PTPN1 PRELID1 RPL14 RPL12 RHOA ADAMTS2 ANAPC16 SNRPA JOSD2 CLK1 HLA-B CCNB1IP1 RAB5C SET TYROBP F2R EIF5B ACKR3 TXN RAB1B MIX23 IFITM1 SHISA5 MRFAP1L1 RPL37 COX6B1 RASL11A MRPL24 CSF1R CA4 ICAM1 ACOT7 PPP1R14B LUC7L3 TGM2 CCNL2 SLC3A2 LAPTM5 CIRSR IFITM2 SNRPB2 PFN1 PLEK RPL11 IFNGR1 PSMD2 CCL22 COL12A1 UQCRB KIF12 C11orf96 TCEA3 MAGEF1 SNX17 CHCHD1 TMEM158 SF3B6 DDIT3 ASL POLR2H FKBP3 EIF3J MAPKAPK3 PACSIN3 CTDSP1 MRPL17 AGR3 RPL37A MIPEP TMEM203 APEH TMEM87A F11R C5AR1 TSPAN13 HNRNPC IK HNRNPU SUMO1 OSM RRN3 APLNR ZYX TNS3 OCIAD1 CLK2 RCN1 C2orf72 RNF7 RPL34 GOLGA5 RPL36AL MGST2 NUCLEOLIN SURF6 CAPN1 RAB31 NINJ1 HCFC1 OXA1L PSMD7 SRP14 PLAU RPS7 MRPS18B MRPL52 TUBA1B EIF4A2 ANAPC13 RPL35 FDPS BTF3 IVNS1ABP TCEAL4 LIPA SFPQ TIMM9 HAX1 IFITM3 ADRM1 SFXN4 CLU ATP6V1G1 TRABD2A POLR2E SYF2 PLAUR NACA ARHGDIA GNG5 PLK1 LSM14A NASP SRGN EDEM2 AHCY PPP1CA TBCA PSAT1 SBNO2 CARM1 TAF7 GNPAT RPL3 SOCS1 HMGN3 PSMA3 PNN RPS24 SF3B2 CISD3 PLAT TMC4 MAZ SH3GL1 NOP58 NEK6 NOL7

Column: 41598_2023_48623_MOESM7_ESM.xlsx-Sheet1-Supplementary_Table1_The_primer_sequences_used_in_this_study
Caption: Supplementary Table 1
Genes (7): CCR9 GAPDH CCL19 CCL22 CXCR5 CX3CL1 XCL1

Column: 41598_2023_48623_MOESM8_ESM.xlsx-Sheet1-Supplementary_Table2_Chemokines_and_chemokine_receptors
Caption: Supplementary Table 2
Genes (55): CCL23 CCR3 CXCR1 CCL26 CXCL10 CXCL6 CXCL8 CCR2 CXCL9 CCL16 CXCL11 CXCR3 CXCR4 CCL18 CXCL16 CCR6 CX3CR1 CCL5 CCL19 CCR10 XCR1 CXCL17 CCL22 CCL15 CXCL3 CXCR2 CXCL1 CCL20 CCL4 CCL11 CXCR6 CCL24 CCL21 CXCR5 CXCL12 XCL2 CCL7 CCL25 CCR9 CCR5 CX3CL1 CCR1 CCL13 CXCL2 CCL17 CCR4 XCL1 CXCL13 CXCL5 CCR8 CCL8 CXCL14 CCL28 CCL14 CCR7

Column: 41598_2023_48623_MOESM9_ESM.xlsx-2_chemikine基因的uniCox-Supplementary_Table3_Univariable_analysis_for_chemokines_and_chemokine_receptors
Caption: Supplementary Table 3
Genes (52): CCR9 CCR5 XCL1 CX3CL1 CXCL13 CCR7 CXCL12 CCL19 CCR3 CCR2 CXCR4 CCL20 CCL17 CCR6 CXCL11 CXCL2 CXCR3 CXCR1 CXCL14 CCR10 CCR8 CXCL10 CXCL16 CCL16 CXCL3 CCL4 CXCR6 CXCR2 CXCL17 CCR1 CCL24 CX3CR1 CCL28 CXCL1 CCL25 CXCL8 CCL7 CCL5 CCL26 CCL21 XCR1 CCL11 CCL22 CXCL9 CCL8 CXCR5 CXCL6 CXCL5 CCR4 CCL13 CCL18 CCL23
